Source: Rummagene, which extracts columns of genes from supplementary tables. Genes are given as human symbols even where the study used another organism, and not in the table's order.

Genes (5): BGLAP CAT GAPDH SOD1 SOD2
Column: 10020_2022_Article_503.nxml--Target_gene
Caption: total of 40 cycles were performed according to the reaction procedure of 95 °C, **1**  Primer sequences for the real-time polymerase chain reaction of the genes associated osteoblast differentiationRunx2OCALPSOD1SOD2CATGAPDH

Paper: PMC9238135
